Paper: PMC8463674
Gene lists read by software from the paper's tables and supplementary files (Rummagene). Names were converted to human gene symbols, whatever the organism studied; row order is not kept.

Column: 41467_2021_25805_MOESM17_ESM.xlsx-Supplementary_Data_14-Unnamed_2; 41467_2021_25805_MOESM4_ESM.xlsx-Supplementary_Data_1-Unnamed_1; 41467_2021_25805_MOESM9_ESM.xlsx-Supplementary_Data_6-Unnamed_1
Caption: whole blood and detected three genes showing tissue-specific associations (PrevTWMR < 0.05/51, Supplementary Data **14**)  Supplementary Data 14
Genes (40): ABCA1, ABCG1, ADGRE5, AKAP12, ALDH1A1, APOL3, ATP10D, CA8, CACNG6, CPA3, EGR2, ENPP2, ENPP3, FCER1A, FDFT1, FSD2, GATA2, GPR162, GZMK, HDC, HMGCS1, HSH2D, IFIT1, LDLR, MS4A2, MS4A3, MYLIP, MYO1B, OPTN, SCAMP5, SCCPDH, SLC38A11, SLC45A3, SMPDL3A, SQLE, SREBF1, STARD4, TIGIT, TNFRSF21, ZNF20

Column: 41467_2021_25805_MOESM17_ESM.xlsx-Supplementary_Data_14-Unnamed_3; 41467_2021_25805_MOESM4_ESM.xlsx-Supplementary_Data_1-Unnamed_2; 41467_2021_25805_MOESM9_ESM.xlsx-Supplementary_Data_6-Unnamed_2
Caption: whole blood and detected three genes showing tissue-specific associations (PrevTWMR < 0.05/51, Supplementary Data **14**)  Supplementary Data 14
Genes (39): ABCA1, ABCG1, AKAP12, ALDH1A1, APOL3, ATP10D, CA8, CACNG6, CPA3, EGR2, ENPP2, ENPP3, FCER1A, FDFT1, FSD2, GATA2, GPR162, GZMK, HDC, HMGCS1, HSH2D, IFIT1, LDLR, MS4A2, MS4A3, MYLIP, MYO1B, OPTN, SCAMP5, SCCPDH, SLC38A11, SLC45A3, SMPDL3A, SQLE, SREBF1, STARD4, TIGIT, TNFRSF21, ZNF20

Column: 41467_2021_25805_MOESM10_ESM.xlsx-Supplementary_Data_7-Unnamed_1; 41467_2021_25805_MOESM10_ESM.xlsx-Supplementary_Data_7-Unnamed_2
Caption: variants are valid instruments41. Results strongly supported the robustness of the IVW-based findings as 4**7**  Supplementary Data 7
Genes (19): ABCG1, ACADVL, AOAH, CD79A, CD79B, DEF8, NENF, PLPP5, RPL34, RRP36, SSRP1, TCL1A, TINF2, TOMM22, TP53INP2, TSPAN13, VPREB3, XRCC6, ZNF672

Column: 41467_2021_25805_MOESM5_ESM.xlsx-Supplementary_Data_2-Unnamed_1
Caption: We applied revTWMR to assess causal associations between 1**2**  Supplementary Data 2
Genes (690): ABCB9, ABHD15, ABTB1, ACAA2, ACD, ACOT2, ACP2, ACTR5, ADAM10, ADAM15, ADAR, ADARB1, ADGRG6, ADHFE1, ADM, ADO, ADRB1, AFF3, AK9, AKR1C2, AKTIP, ALKAL2, ALKBH3, ALKBH5, ANKRD55, ANKRD9, APEH, APOBR, ARFGAP3, ARFGEF2, ARID1A, ARL15, ARL6IP4, ARPC3, AS3MT, ASAP3, ASGR1, ASPRV1, ASPSCR1, ATF1, ATP13A1, ATP13A2, ATP5MC1, ATP6V0A1, ATP6V0D1, ATRAID, AVIL, AXIN2, B3GALNT2, B4GALT7, BACE1, BAG5, BAIAP2L1, BCKDHA, BCKDK, BCL2, BLK, BLTP3A, BMAL1, BMP8A, BMPR2, BNIPL, BRD7, BTN3A2, BUD23, C10orf88, C16orf86, C1QTNF4, C1orf105, C1orf122, C1orf21, C3orf18, C3orf62, CADM4, CALCRL, CAMLG, CAP1, CARD9, CATSPER2, CBX6, CCDC126, CCDC152, CCDC17, CCDC18, CCDC50, CCDC71, CCDC92, CCND3, CCNL1, CCS, CCT6A, CD163L1, CDC16, CDC42SE1, CDK2AP1, CELSR2, CENPP, CEP170, CEP57, CEP63, CEP68, CERS5, CFAP251, CHD4, CHPF2, CHRNB1, CIAO3, CISD1, CKB, CLEC18A, CLEC18C, CLNS1A, CLOCK, CNIH4, CNOT9, CNPPD1, CNPY2, CNPY3, COG5, COL18A1, COLQ, COMMD7, COPB1, COQ8A, COX6B1, CPEB4, CPNE1, CPNE2, CPT1A, CRCP, CREB5, CRELD1, CRIP3, CROCC, CSE1L, CSK, CSTPP1, CTSW, CWF19L1, CXCR1, CYB5B, CYP27A1, CYP2D6, CYTL1, DAB2, DAGLB, DAP3, DARS2, DCAF11, DCAF16, DCBLD2, DDA1, DDHD2, DDX17, DDX55, DDX56, DEF6, DFFA, DGAT1, DGKQ, DHRS9, DHX37, DIPK1A, DIRAS1, DIXDC1, DLG5, DMAC2, DMPK, DMWD, DNAH1, DNAJC13, DNAJC3, DOCK3, DOK4, DPEP2, DPP3, DSE, DUS2, DYSF, ECHDC2, EEF2, EIF2B1, EIF2B2, EIF2S2, EIF3CL, EIF5, EIF6, ELAPOR1, ELL, ELMO3, EMC9, EML3, ENTPD6, ENTR1, ERAP2, ERCC8, ETV5, EVI2A, EXOSC6, EXOSC9, EXT1, FADS1, FADS2, FAM167A, FAM216A, FAM53B, FAM53C, FAM76B, FARP2, FASTKD5, FBXO4, FCGRT, FDFT1, FES, FFAR4, FGFRL1, FHL3, FIBP, FIGNL1, FLVCR2, FNBP1L, FZD2, GATAD2A, GBP3, GCAT, GGT7, GGTA1, GID4, GIGYF1, GIT1, GLYCTK, GNA12, GNGT2, GNMT, GPN3, GPR146, GPR19, GRAP, GRINA, GSK3B, GSTM1, GSTM2, GSTM3, GTPBP3, GYPE, H1-0, H2BC12, H2BC5, HABP4, HAGHL, HARS2, HAX1, HCAR3, HHEX, HMBS, HOXC4, HRK, HSD17B11, HSD17B12, HSD17B13, ICA1L, ICAM2, IFI35, IFNGR2, IGHMBP2, IL17RC, IL18R1, IL18RAP, IL33R, ILRUN, IMMP2L, IMP3, IMPA2, INKA1, INO80E, INPP5B, INSR, INTS10, INTS5, INVS, IRAK3, IREB2, IRF6, IRS1, ISCA1, ISCA2, ITGAM, ITGAX, ITPR3, JAGN1, JMJD4, JMY, KANK2, KBTBD2, KCNG2, KCNJ15, KCNK7, KCTD13, KEAP1, KHNYN, KIF1B, KLC1, KMT5A, KPNB1, KRI1, KRTCAP3, KYAT3, L3MBTL3, LAMC1, LCA5L, LCAT, LCMT2, LGALS9C, LGR4, LILRA5, LIMA1, LIPA, LIPC, LNPEP, LOXL2, LPAR5, LPL, LRPAP1, LRRC37A, LRRC37A2, LRRC37B, LRRFIP2, LTB4R, LTBP3, LYZ, M6PR, MACF1, MACROH2A2, MAFF, MAN2C1, MANF, MAP1LC3A, MAP2K5, MAP3K12, MAP3K7CL, MAP7D1, MAPDA, MAPK14, MAPK3, MAPKBP1, MARK3, MARS2, MAST3, MAU2, MAX, MCM4, MCM6, MEAF6, MED20, METTL13, METTL8, MGAT3, MGMT, MIER1, MIF4GD, MKRN2, MLF2, MLST8, MON1A, MOV10, MPHOSPH6, MPHOSPH9, MPI, MPO, MRPL21, MSRA, MT2A, MTHFD1, MTOR, MTRFR, MUS81, MYBPC3, MYH11, MYL6B, MYO1F, N4BP2L2, NAGA, NAGLU, NBEAL2, NCF1, NCKIPSD, NDN, NDUFA2, NDUFAF6, NEGR1, NEIL2, NEK1, NEO1, NF1, NMB, NOS3, NOSIP, NPC2, NPEPPS, NPIPA1, NPIPB12, NPRL3, NR1H3, NRBP1, NRP1, NSF, NSMAF, NT5C2, NT5DC2, NTN5, NUCB2, NUCKS1, NUCLEOLIN, NUDCD3, NUDT6, NUP160, NUP210, OASL, OGFOD1, OPRL1, ORMDL3, P4HTM, PABPC4, PACSIN2, PADI2, PAFAH1B2, PAM, PAM16, PAPSS2, PARP10, PCCB, PCGF3, PCMTD2, PCSK5, PCSK7, PCYOX1L, PDE8A, PELI3, PELO, PEPD, PGAP3, PHF21A, PHF23, PHLPP2, PIAS4, PIGC, PIGV, PIK3R3, PITPNM3, PKN3, PLA2G4B, PLA2G6, PLCD1, PLCL1, PLEC, PLEKHA1, PLEKHM1, PLTP, PNKD, POC5, POFUT4, POR, PPARG, PPARGC1A, PPM1M, PPP1R16A, PPP2R3A, PPP2R5E, PPP5C, PPP6R3, PRIM1, PRKCZ, PRMT6, PRMT7, PROCA1, PROSER2, PRRC1, PRSS36, PRSS51, PRXL2B, PSMC5, PSMD3, PSPH, PSRC1, PSTPIP1, PTCH1, PTK2, PTPN22, PTPRJ, PTTG1IP, QRICH1, R3HCC1L, RAB24, RAB2A, RAD18, RALGPS1, RAPGEF2, RASD1, RBM6, RCN3, RETSAT, RFC1, RHD, RHPN1, RMC1, RMI1, RNASET2, RNF40, RNPS1, RPAP1, RPL10A, RPS18, RPS6KA2, RPS6KL1, RWDD2A, RYBP, S1PR5, SAMD3, SAR1B, SAT2, SBNO1, SCARB1, SCD5, SCMH1, SDCCAG8, SEC14L2, SEC16A, SEC31B, SECISBP2, SELENON, SENP6, SEPTIN4, SETD9, SFMBT1, SGF29, SH3RF1, SH3YL1, SHFL, SHMT1, SHTN1, SIK3, SIRT1, SKAP1, SKP2, SLBP, SLC16A6, SLC17A3, SLC18A1, SLC22A4, SLC22A5, SLC23A3, SLC25A16, SLC25A17, SLC2A4RG, SLC35A4, SLC44A2, SLC5A11, SLC5A6, SLC75A1, SLC7A6, SLF2, SMAD3, SMARCD2, SMC1B, SMIM19, SMPD2, SMPD3, SNAI3, SNAP47, SNRPC, SNTA1, SNTB2, SNX11, SNX17, SNX19, SNX32, SOCS2, SOWAHC, SPART, SPDYC, SPDYE5, SPHK2, SPNS1, SPPL3, SPSB1, SRD5A3, SREBF1, SSU72, ST7L, STAB1, STIMATE, STK24, STK32B, STK4, STMN3, STMP1, STX4, SULT1A2, SUN2, SUOX, SWAP70, SYNGR3, TENT4B, TESMIN, TEX264, THUMPD1, TIPIN, TIRAP, TMBIM1, TMED4, TMED5, TMEM147, TMEM258, TMEM263, TMEM39B, TMEM97, TMOD3, TNFSF13, TNKS2, TNRC6A, TOM1, TOP3A, TP63, TPCN2, TRADD, TRIB1, TRIM4, TRIM73, TRIM74, TRIP11, TRIP4, TRIT1, TRMT61A, TRPS1, TSFM, TTC13, TTLL4, TUFM, TVP23B, TXNDC15, UBA7, UBE2L3, UBN1, UGGT2, ULK3, UPF3A, UQCC1, USP3, USP46, UTP11, UTP4, VAMP8, VASP, VCL, VGLL4, VLDLR, VPS13C, WARS1, WDR19, WDR24, WDR55, WDR6, WDR81, WFIKKN1, XPNPEP3, XRRA1, YEATS4, YJEFN3, ZBTB38, ZC3H12C, ZDHHC1, ZDHHC18, ZDHHC4, ZFP28, ZMAT2, ZMIZ2, ZNF101, ZNF169, ZNF438, ZNF500, ZNF575, ZNF638, ZNF664, ZNF668, ZNF697, ZNF738, ZNF823, ZNF853, ZNFX1, ZWILCH

Column: 41467_2021_25805_MOESM5_ESM.xlsx-Supplementary_Data_2-Unnamed_2
Caption: We applied revTWMR to assess causal associations between 1**2**  Supplementary Data 2
Genes (695): ABCB9, ABHD15, ABTB1, ACAA2, ACD, ACOT2, ACP2, ACTR5, ADAM10, ADAM15, ADAR, ADARB1, ADGRG6, ADHFE1, ADM, ADO, ADRB1, AFF3, AK9, AKR1C2, AKTIP, ALKAL2, ALKBH3, ALKBH5, ANKRD55, ANKRD9, APEH, APOBR, ARFGAP3, ARFGEF2, ARID1A, ARL15, ARL6IP4, ARPC3, AS3MT, ASAP3, ASGR1, ASPRV1, ASPSCR1, ATF1, ATP13A1, ATP13A2, ATP5MC1, ATP6V0A1, ATP6V0D1, ATRAID, AVIL, AXIN2, B3GALNT2, B4GALT7, BACE1, BAG5, BAIAP2L1, BCKDHA, BCKDK, BCL2, BLK, BLTP3A, BMAL1, BMP8A, BMPR2, BNIPL, BRD7, BTN3A2, BUD23, C10orf88, C16orf86, C1QTNF4, C1orf105, C1orf122, C1orf21, C3orf18, C3orf62, CADM4, CALCRL, CAMLG, CAP1, CARD9, CATSPER2, CBX6, CCDC126, CCDC152, CCDC17, CCDC18, CCDC50, CCDC71, CCDC92, CCND3, CCNL1, CCS, CCT6A, CD163L1, CDC16, CDC42SE1, CDK2AP1, CELSR2, CENPP, CEP170, CEP57, CEP63, CEP68, CERS5, CFAP251, CHD4, CHPF2, CHRNB1, CIAO3, CISD1, CKB, CLEC18A, CLEC18C, CLNS1A, CLOCK, CNIH4, CNOT9, CNPPD1, CNPY2, CNPY3, COG5, COL18A1, COLQ, COMMD7, COPB1, COQ8A, COX6B1, CPEB4, CPNE1, CPNE2, CPT1A, CRCP, CREB5, CRELD1, CRIP3, CROCC, CSE1L, CSK, CSTPP1, CTSW, CWF19L1, CXCR1, CYB5B, CYP27A1, CYP2D6, CYTL1, DAB2, DAGLB, DAP3, DARS2, DCAF11, DCAF16, DCBLD2, DDA1, DDHD2, DDX17, DDX55, DDX56, DEF6, DFFA, DGAT1, DGKQ, DHRS11, DHRS9, DHX37, DIPK1A, DIRAS1, DIXDC1, DLG5, DMAC2, DMPK, DMWD, DNAH1, DNAJC13, DNAJC3, DOCK3, DOK4, DPEP2, DPP3, DSE, DUS2, DYNLL2, DYSF, ECHDC2, EEF2, EIF2B1, EIF2B2, EIF2S2, EIF3CL, EIF5, EIF6, ELAPOR1, ELL, ELMO3, EMC9, EML3, ENTPD6, ENTR1, ERAP2, ERCC8, ETV5, EVI2A, EXOSC6, EXOSC9, EXT1, FADS1, FADS2, FAM167A, FAM216A, FAM53B, FAM53C, FAM76B, FARP2, FASTKD5, FBXO4, FCGRT, FDFT1, FES, FFAR4, FGFRL1, FHL3, FIBP, FIGNL1, FLVCR2, FNBP1L, FZD2, GATAD2A, GBP3, GCAT, GGNBP2, GGT7, GGTA1, GID4, GIGYF1, GIT1, GLYCTK, GNA12, GNGT2, GNMT, GPN3, GPR146, GPR19, GRAP, GRINA, GSK3B, GSTM1, GSTM2, GSTM3, GTPBP3, GYPE, H1-0, H2BC12, H2BC5, H3C6, HABP4, HAGHL, HARS2, HAX1, HCAR3, HHEX, HMBS, HOXC4, HRK, HSD17B11, HSD17B12, HSD17B13, ICA1L, ICAM2, IFI35, IFNGR2, IGHMBP2, IL17RC, IL18R1, IL18RAP, IL33R, ILRUN, IMMP2L, IMP3, IMPA2, INKA1, INO80E, INPP5B, INSR, INTS10, INTS5, INVS, IRAK3, IREB2, IRF6, IRS1, ISCA1, ISCA2, ITGAM, ITGAX, ITPR3, JAGN1, JMJD4, JMY, KANK2, KBTBD2, KCNG2, KCNJ15, KCNK7, KCTD13, KEAP1, KHNYN, KIF1B, KLC1, KMT5A, KPNB1, KRI1, KRTCAP3, KYAT3, L3MBTL3, LAMC1, LCA5L, LCAT, LCMT2, LGALS9C, LGR4, LILRA5, LIMA1, LIPA, LIPC, LNPEP, LOXL2, LPAR5, LPL, LRPAP1, LRRC37A, LRRC37A2, LRRC37B, LRRFIP2, LTB4R, LTBP3, LYZ, M6PR, MACF1, MACROH2A2, MAFF, MAN2C1, MANF, MAP1LC3A, MAP2K5, MAP3K12, MAP3K7CL, MAP7D1, MAPDA, MAPK14, MAPK3, MAPKBP1, MARK3, MARS2, MAST3, MAU2, MAX, MCM4, MCM6, MEAF6, MED20, METTL13, METTL8, MGAT3, MGMT, MIER1, MIF4GD, MKRN2, MLF2, MLST8, MON1A, MOV10, MPHOSPH6, MPHOSPH9, MPI, MPO, MRPL21, MSRA, MT2A, MTHFD1, MTOR, MTRFR, MUS81, MYBPC3, MYH11, MYL6B, MYO1F, N4BP2L2, NAGA, NAGLU, NATD1, NBEAL2, NCF1, NCKIPSD, NDN, NDUFA2, NDUFAF6, NEGR1, NEIL2, NEK1, NEO1, NF1, NMB, NOS3, NOSIP, NPC2, NPEPPS, NPIPB3, NPRL3, NR1H3, NRBP1, NRP1, NSF, NSMAF, NT5C2, NT5DC2, NTN5, NUCB2, NUCKS1, NUCLEOLIN, NUDCD3, NUDT6, NUP160, NUP210, OASL, OGFOD1, OPRL1, ORMDL3, P4HTM, PABPC4, PACSIN2, PADI2, PAFAH1B2, PAM, PAM16, PAPSS2, PARP10, PCCB, PCGF3, PCMTD2, PCSK5, PCSK7, PCYOX1L, PDE8A, PELI3, PELO, PEPD, PGAP3, PHF21A, PHF23, PHLPP2, PIAS4, PIGC, PIGV, PIK3R3, PITPNM3, PKN3, PLA2G4B, PLA2G6, PLCD1, PLCL1, PLEC, PLEKHA1, PLEKHM1, PLTP, PNKD, POC5, POFUT4, POM121C, POR, PPARG, PPARGC1A, PPM1M, PPP1R16A, PPP2R3A, PPP2R5E, PPP5C, PPP6R3, PRIM1, PRKCZ, PRMT6, PRMT7, PROCA1, PROSER2, PRRC1, PRSS36, PRSS51, PRXL2B, PSMB3, PSMC5, PSMD3, PSPH, PSRC1, PSTPIP1, PTCH1, PTK2, PTPN22, PTPRJ, PTTG1IP, QRICH1, R3HCC1L, RAB24, RAB2A, RAD18, RALGPS1, RAPGEF2, RASD1, RBM6, RCN3, RETSAT, RFC1, RHD, RHPN1, RMC1, RMI1, RNASET2, RNF40, RNPS1, RPAP1, RPL10A, RPS18, RPS6KA2, RPS6KL1, RWDD2A, RYBP, S1PR5, SAMD3, SAR1B, SAT2, SBNO1, SCARB1, SCD5, SCMH1, SDCCAG8, SEC14L2, SEC16A, SEC31B, SECISBP2, SELENON, SENP6, SETD9, SFMBT1, SGF29, SH3RF1, SH3YL1, SHFL, SHMT1, SHTN1, SIK3, SIRT1, SKAP1, SKP2, SLBP, SLC16A6, SLC17A3, SLC18A1, SLC22A4, SLC22A5, SLC23A3, SLC25A16, SLC25A17, SLC2A4RG, SLC35A4, SLC44A2, SLC5A11, SLC5A6, SLC75A1, SLC7A6, SLF2, SMAD3, SMARCD2, SMC1B, SMIM19, SMPD2, SMPD3, SNAI3, SNAP47, SNRPC, SNTA1, SNTB2, SNX11, SNX17, SNX19, SNX32, SOCS2, SOWAHC, SPART, SPDYC, SPHK2, SPNS1, SPPL3, SPSB1, SRD5A3, SREBF1, SSU72, ST7L, STAB1, STIMATE, STK24, STK32B, STK4, STMN3, STMP1, STX4, SULT1A2, SUN2, SUOX, SWAP70, SYNGR3, TENT4B, TESMIN, TEX264, THUMPD1, TIPIN, TIRAP, TMBIM1, TMED4, TMED5, TMEM147, TMEM258, TMEM263, TMEM39B, TMEM97, TMOD3, TNFSF13, TNKS2, TNRC6A, TOM1, TOP3A, TP63, TPCN2, TRADD, TRIB1, TRIM4, TRIM73, TRIM74, TRIP11, TRIP4, TRIT1, TRMT61A, TRPS1, TSFM, TTC13, TTLL4, TUFM, TVP23B, TXNDC15, UBA7, UBE2L3, UBN1, UGGT2, ULK3, UPF3A, UQCC1, USP3, USP46, UTP11, UTP4, VAMP8, VASP, VCL, VGLL4, VLDLR, VPS13C, WARS1, WDR19, WDR24, WDR55, WDR6, WDR81, WFIKKN1, XPNPEP3, XRRA1, YEATS4, YJEFN3, ZBTB38, ZC3H12C, ZDHHC1, ZDHHC18, ZDHHC4, ZFP28, ZMAT2, ZMIZ2, ZNF101, ZNF169, ZNF438, ZNF500, ZNF575, ZNF638, ZNF664, ZNF668, ZNF697, ZNF738, ZNF823, ZNF853, ZNFX1, ZNHIT3, ZWILCH
